Paper: PMC5226511
Source: Rummagene, which extracts columns of genes from supplementary tables. Genes are given as human symbols even where the study used another organism, and not in the table's order.

Column: oncotarget-07-49322.nxml--Symbol
Caption: Out of the **2**  List of significant gastric cancer genes evaluated in independent studies between 2012 and 2015BECN1BIRC5CASP3CNTN1COX2CTGFCTNNB1EGFRERCC1HER2HIF1aMET (HGFR)MMP-2NOVPFKB4SIRT1SPHK1SP1SPARCTIMP-1VEGF
Genes (17): CASP3, SIRT1, CTNNB1, ERCC1, TIMP1, BIRC5, MT-CO2, SPHK1, BECN1, CNTN1, VEGFA, EGFR, MMP2, CCN2, SP1, SPARC, ERBB2

Column: oncotarget-07-49322-s002.xlsx-Sheet1-Supplemental_Table_1
Caption: categorized as review. Following careful and critical evaluation, a list of 29 markers emerged (**Supplementary Table 1**)
Genes (23): ERCC1, TIMP1, VEGFA, CASP3, SPARC, AFAP1L2, CNTN1, CTNNB1, EGFR, SIRT1, PFKFB3, MT-CO2, CCN2, BIRC5, BECN1, SP1, FGFR2, ERBB2, PFKFB4, PECAM1, MMP2, CCN1, SPHK1

Column: oncotarget-07-49322-s003.xlsx-Sheet1-Supplemental_Table_2
Caption: The means with 95% confidence intervals for these genes are presented in Figure 3. **Supplementary Table 2**
Genes (22): TIMP1, CASP3, CCN1, ERBB2, SPARC, CNTN1, VEGFA, PFKFB4, BECN1, MT-CO2, PFKFB3, SP1, MMP2, SIRT1, PECAM1, BIRC5, FGFR2, CTNNB1, HIF1A, CCN2, ERCC1, EGFR
